Paper: PMC6993084
Source: Rummagene, which extracts columns of genes from supplementary tables. Genes are given as human symbols even where the study used another organism, and not in the table's order.

Column: fimmu-11-00014.nxml--MHC_class_II
Genes (8): HLA-DMA HLA-DOB HLA-DPA1 HLA-DPB1 MICA MICB TAP1 TAP2
